Source: Rummagene, which extracts columns of genes from supplementary tables. Genes are given as human symbols even where the study used another organism, and not in the table's order.

Genes (7): OR4C13, OR2M7, OR2T2, OR1I1, OR4S1, OR8U3, OR2M3
Column: fendo-08-00379.nxml--Gene_name
Caption: plasma by proteomic analysis, using filtering criteria and merge analysis, as reported in Table **1**  Identified olfactory receptors (ORs) in seminal plasma by proteomicsOR4S1OR4C13OR5R1OR1I1OR2M7OR2T2OR4AJ1OR2M3

Paper: PMC5787142
